Paper: PMC11019644
Gene lists read by software from the paper's tables and supplementary files (Rummagene). Names were converted to human gene symbols, whatever the organism studied; row order is not kept.

Column: Supplementary_Data1.xlsx-Sheet1-Table_SI_Merged_autophagy-related_gene_set
Genes (1156): ABCB6, ABHD5, ABL1, ABL2, ABR, ACAP2, ACAP3, ACBD5, ACKR5, ACLY, ACP2, ACSL1, ACTA1, ACTA2, ACTB, ACTC1, ACTG1, ACTG2, ACTR2, ACTR3, ACTR3B, ADIPOQ, AFG2A, AFG2B, AFG3L2, AGER, AGFG1, AGT, AGTR1, AGTR2, AKT1, AKT1S1, AKT2, AKT3, ALB, ALK, ALPG, ALPI, ALPL, ALPP, AMBRA1, AMFR, ANK1, ANK2, ANK3, ANKK1, ANKRD28, ANKRD44, ANXA7, AP1AR, AP1B1, AP1G1, AP1G2, AP1M1, AP1M2, AP1S1, AP1S2, AP1S3, AP2A1, AP2A2, AP2B1, AP2M1, AP2S1, AP3D1, AP3M1, AP3M2, AP4B1, AP4E1, AP4M1, APAF1, APOL1, APOL6, APP, ARAF, ARF6, ARFGEF1, ARFGEF2, ARHGAP10, ARHGAP26, ARHGAP42, ARHGEF17, ARHGEF4, ARHGEF9, ARL2, ARNT, ARNT2, ARSA, ARSB, ATF4, ATF6, ATG10, ATG101, ATG12, ATG13, ATG14, ATG16L1, ATG16L2, ATG2A, ATG2B, ATG3, ATG4A, ATG4B, ATG4C, ATG4D, ATG5, ATG7, ATG9A, ATG9B, ATIC, ATM, ATP13A2, ATR, AURKA, AXL, BAD, BAG1, BAG3, BAG6, BAIAP2, BAK1, BAX, BBC3, BCKDHA, BCL2, BCL2L1, BCL2L11, BCR, BDNF, BECN1, BECN2, BID, BIRC2, BIRC5, BIRC6, BLK, BMAL1, BMAL2, BMF, BNIP1, BNIP3, BNIP3L, BOK, BRAF, BRCA1, BRSK1, BRSK2, BST2, C19orf12, C9orf72, CALCOCO2, CAMK1, CAMK1D, CAMK1G, CAMK2B, CAMK2D, CAMK2G, CAMK4, CAMKK1, CAMKK2, CAMP, CANX, CAPN1, CAPN10, CAPN11, CAPN12, CAPN13, CAPN14, CAPN2, CAPN3, CAPN5, CAPN6, CAPN7, CAPN8, CAPN9, CAPNS1, CAPNS2, CASP1, CASP2, CASP3, CASP4, CASP8, CASP9, CAST, CAT, CATSPER4, CCL2, CCND1, CCR2, CD38, CD4, CD46, CDK1, CDK11A, CDK13, CDK16, CDK17, CDK18, CDK2, CDK5, CDKL1, CDKL4, CDKL5, CDKN1A, CDKN1B, CDKN2A, CDKN2D, CEBPB, CELF1, CELF3, CELF5, CFLAR, CHEK1, CHMP2A, CHMP2B, CHMP3, CHMP4A, CHMP4B, CHMP4C, CHMP6, CHRND, CHUK, CIP2A, CISD1, CISD2, CLEC11A, CLEC12A, CLEC16A, CLN3, CLOCK, CLTA, CLTB, CLTC, COPZ1, COX5A, CSF2, CSHL1, CSNK1A1L, CSNK1D, CSNK1G2, CSNK2A1, CSNK2A2, CSNK2B, CTNNB1, CTSB, CTSD, CTSE, CTSL, CTSV, CX3CL1, CXCL12, CXCR3, CXCR4, CYB5A, CYBB, DACT1, DAP, DAP3, DAPK1, DAPK2, DAPK3, DAW1, DCN, DDIT3, DDIT4, DENND3, DEPTOR, DES, DICER1, DIRAS3, DLC1, DNAJA3, DNAJB1, DNAJB9, DNM1, DNM1L, DNM2, DNM3, DNPEP, DRAM1, DRAM2, DUSP4, DVL2, E2F1, E2F2, EDEM1, EEF1A1, EEF1A2, EEF2, EEF2K, EGFR, EI24, EIF2AK1, EIF2AK2, EIF2AK3, EIF2AK4, EIF2B1, EIF2S1, EIF4E, EIF4E1B, EIF4EBP1, EIF4EBP2, EIF4EBP3, EIF4G1, EIF4G2, ENG, EP300, EPAS1, EPG5, EPHA2, EPHA3, EPHA4, EPHA5, EPHB1, EPHB2, EPHB3, EPM2A, EPN1, EPN2, EPN3, EPO, ERBB2, ERBB3, ERBB4, ERBIN, ERFE, ERN1, ERN2, ERO1A, EVA1A, EXOC1, EXOC2, EXOC3, EXOC3L1, EXOC3L4, EXOC4, EXOC5, EXOC6, EXOC6B, EXOC7, EXOC8, FADD, FAS, FBXL2, FBXL20, FBXO7, FBXW7, FGFR1, FGFR2, FGFR3, FGR, FIS1, FKBP1A, FKBP1B, FKBP8, FLCN, FLT3LG, FN1, FOS, FOXO1, FOXO3, FUNDC1, GAA, GAB1, GABARAP, GABARAPL1, GABARAPL2, GABBR2, GAPDH, GAPDHS, GATA4, GBF1, GFAP, GFER, GHRL, GJA4, GLIPR2, GNAI3, GNRH2, GOLGA2, GOPC, GPR18, GPR37, GRAMD1B, GRB2, GRID1, GRID2, GRP, GSK3B, GTF2IRD2B, HARBI1, HCK, HDAC1, HDAC10, HDAC2, HDAC4, HDAC5, HDAC6, HDAC7, HERC1, HGS, HIF1A, HIF3A, HIVEP2, HMGB1, HMOX1, HRAS, HSF1, HSP90AA1, HSP90AB1, HSPA1A, HSPA1B, HSPA1L, HSPA2, HSPA5, HSPA6, HSPA8, HSPB8, HSPG2, HTR2B, HTT, HUNK, IARS1, ICMT, IDO1, IFNG, IFNGR1, IGF1, IGF1R, IKBKB, IKBKE, IKBKG, IL11, IL17A, IL1B, IL2, IL24, IL3, IL33, IL6, INS, INSR, INSRR, IRGM, IRS1, IRS2, IRS4, ITGA3, ITGA6, ITGB1, ITGB4, ITPR1, ITPR2, ITPR3, JUN, KAT5, KAT6A, KAT6B, KAT7, KAT8, KDM4A, KDR, KEAP1, KIF25, KIF5B, KIF5C, KLHL1, KLHL12, KLHL13, KLHL17, KLHL18, KLHL2, KLHL20, KLHL24, KLHL28, KLHL4, KLHL5, KLHL8, KPNA6, KRAS, KRT18, KRT5, KRT6A, KRT6B, KRT6C, KRT71, KRT72, KRT73, KRT74, KRT75, KRT76, KRT79, KRT8, KRT81, KRT82, KRT83, KRT84, KRT85, KSR1, LACRT, LAMP1, LAMP2, LAMP3, LAPTM4B, LARP1, LATS2, LCK, LEP, LEPR, LETM1, LMX1B, LPIN1, LPIN2, LRBA, LRRK2, LRSAM1, LYST, LZTS1, MAF1, MAN2A2, MAN2B1, MAN2C1, MAP1LC3A, MAP1LC3B, MAP1LC3C, MAP1S, MAP2K1, MAP2K2, MAP2K3, MAP2K4, MAP2K5, MAP2K7, MAP3K14, MAP3K6, MAP3K7, MAP4K1, MAP4K2, MAP4K3, MAP4K5, MAPK1, MAPK10, MAPK14, MAPK15, MAPK3, MAPK7, MAPK8, MAPK8IP1, MAPK9, MAPKAP1, MAPT, MARK1, MARK2, MARK3, MARK4, MBOAT4, MBTPS2, MCL1, MCOLN1, MCOLN3, MDM2, MEFV, MEGF10, MELK, MERTK, MET, MFN1, MFN2, MFSD8, MID2, MINK1, MITF, MLST8, MMP10, MT3, MTCL2, MTDH, MTM1, MTMR1, MTMR14, MTMR2, MTMR3, MTMR4, MTMR6, MTMR7, MTMR8, MTMR9, MTOR, MTRF1L, MVB12A, MX1, MX2, MYC, MYD88, MYL3, MYLK, MYLK3, MYO3A, MYOCD, NACC1, NAF1, NAMPT, NAPSA, NBEA, NBR1, NCF1, NCKAP1, NCOA4, NCR3, NDRG1, NEU3, NFE2L1, NFE2L2, NFE2L3, NFKB1, NFKB2, NFKBIA, NFKBIB, NFKBID, NFKBIE, NFKBIZ, NGF, NHLRC1, NKX2-3, NLRC3, NLRC4, NLRC5, NLRP1, NLRP12, NLRP13, NLRP14, NLRP3, NLRP4, NLRP5, NLRP6, NLRP7, NLRP8, NLRP9, NLRX1, NOD1, NOD2, NOS1, NOS2, NOS3, NPAS2, NPAS3, NPC1, NQO1, NR1D1, NRAS, NRBF2, NRBP2, NRG1, NRG2, NRG3, NTRK2, NUAK1, NUAK2, NUPR1, NVL, OCRL, OPA1, OPHN1, OPTN, OSTM1, P4HB, PA2G4, PAFAH1B2, PAK1, PAK2, PAK3, PAK4, PAK5, PAK6, PARP1, PCGF1, PDK1, PDK2, PDK4, PDPK1, PEA15, PELP1, PEX1, PEX14, PEX3, PEX5, PEX5L, PGA3, PGA4, PGA5, PGAM5, PI4KB, PIK3C2A, PIK3C2B, PIK3C3, PIK3CA, PIK3CB, PIK3CD, PIK3CG, PIK3R1, PIK3R2, PIK3R4, PIM2, PINK1, PIP4K2A, PIP4K2B, PIP4K2C, PIP5K1A, PIP5K1B, PIP5K1C, PKM, PKN1, PKN2, PKN3, PLA2G4A, PLCB4, PLCD1, PLCE1, PLCG1, PLCH1, PLCH2, PLD1, PLD2, PLEKHF1, PLG, PLK2, PNCK, POC1A, POC1B, POLDIP2, POLG, PPARG, PPFIA4, PPP1CA, PPP1CC, PPP1R15A, PPP2CA, PPP2CB, PPP2R1A, PPP2R1B, PPP2R2A, PPP2R2B, PPP2R2C, PPP2R2D, PPP2R3A, PPP2R3B, PPP2R3C, PPP2R5A, PPP2R5B, PPP2R5C, PPP2R5D, PPP2R5E, PPP4C, PPP6C, PREX1, PREX2, PRKAA1, PRKAA2, PRKAB1, PRKAB2, PRKACA, PRKACB, PRKAR1A, PRKCA, PRKCB, PRKCD, PRKCE, PRKCG, PRKCH, PRKCI, PRKCQ, PRKCZ, PRKD1, PRKDC, PRKN, PRMT1, PRMT3, PRMT8, PRNP, PRODH, PRR5, PRR5L, PSAP, PSEN1, PTEN, PTGER2, PTK6, PTPA, PTPN22, PYCARD, QSOX1, RAB10, RAB11A, RAB12, RAB1A, RAB1B, RAB24, RAB33B, RAB5A, RAB5B, RAB5C, RAB7A, RAB8A, RAB9A, RABGEF1, RAC1, RAC3, RACK1, RAF1, RALA, RALB, RALGAPA1, RALGAPA2, RALGAPB, RAPGEF3, RASD2, RASIP1, RB1, RB1CC1, RCAN1, REL, RELA, RELB, RET, RGL1, RGS19, RHEB, RICTOR, RIPK1, RIPK4, RNASEL, RNF152, RNF5, RNF7, ROCK1, ROCK2, RPS6KA1, RPS6KA3, RPS6KA4, RPS6KA6, RPS6KB1, RPS6KB2, RPTOR, RRAGA, RRAGB, RRAGC, RRAGD, RUBCN, RUBCNL, RUNX1, RUNX3, RYR1, RYR2, S100A8, S100A9, S1PR3, SAR1A, SAR1B, SBF2, SCD, SCOC, SDHB, SEC16A, SEC16B, SEC23A, SEC23B, SEC24B, SEC24C, SEC24D, SERPINA1, SERPINH1, SESN1, SESN2, SESN3, SGK2, SGSM2, SH3BP4, SH3GL1, SH3GL2, SH3GL3, SH3GLB1, SH3GLB2, SHC1, SHC2, SHC3, SHC4, SIDT1, SIDT2, SIK1, SIK2, SIK3, SIM2, SIN3A, SIN3B, SIPA1L3, SIRT1, SIRT2, SIRT6, SLC1A1, SLC1A2, SLC1A4, SLC1A5, SLC1A6, SLC1A7, SLC33A1, SLC36A1, SLC36A4, SLC3A1, SLC3A2, SLC7A10, SLC7A11, SLC7A5, SLC7A6, SLC7A7, SLC7A8, SLC7A9, SMAD2, SMAD4, SMPD1, SMPDL3B, SMYD3, SNAI1, SNAP29, SNCA, SNF8, SNRK, SNRNP40, SNRPE, SNX1, SNX30, SNX4, SOAT1, SOD1, SOD2, SORCS2, SOS1, SOS2, SOX2, SPATA13, SPG7, SPHK1, SPNS1, SPP1, SPTLC1, SPTLC2, SPTSSA, SQSTM1, SRC, SREBF2, SRPX, ST13, STAM, STAM2, STAT1, STIM1, STING1, STK11, STK24, STK25, STK26, STK36, STK38, STK38L, STK4, STUB1, STX17, STX7, STX8, STXBP1, STXBP2, STXBP3, SUPT20H, SUPT5H, SVIP, SYNPO2, TAB2, TAB3, TACR2, TAS1R3, TBC1D10A, TBC1D10B, TBC1D10C, TBC1D12, TBC1D14, TBC1D16, TBC1D17, TBC1D25, TBC1D4, TBC1D5, TBC1D7, TBC1D9, TBC1D9B, TBK1, TCHP, TCIRG1, TECPR1, TELO2, TEP1, TFE3, TFEB, TGFB1, TGFBRAP1, THBS2, THPO, TICAM1, TICAM2, TIGAR, TLE5, TLR1, TLR3, TLR4, TLR5, TLR6, TLR7, TLR9, TM9SF1, TM9SF2, TM9SF3, TM9SF4, TMBIM6, TMEM59, TMEM74, TNF, TNFAIP2, TNFRSF10B, TNFSF10, TNIK, TNS1, TNS2, TNS3, TOMM7, TOP1MT, TOR1B, TP53, TP53INP1, TP53INP2, TP63, TP73, TPCN1, TPCN2, TPR, TPTE2, TRADD, TRAF1, TRAF2, TRAF3, TRAF4, TRAF5, TRAF6, TRAPPC1, TRAPPC10, TRAPPC2, TRAPPC3, TRAPPC4, TRAPPC5, TRAPPC6A, TRAPPC6B, TRAPPC8, TRAPPC9, TRIB3, TRIM13, TRIM17, TRIM21, TRIM22, TRIM5, TRIM65, TRIM8, TRRAP, TSC1, TSC2, TSG101, TUFM, TUSC1, UBASH3B, UBB, UBC, UBE2A, UBE2D2, UBE2D3, UBE2H, UBE2J2, UBE2L3, UBE2N, UBQLN1, UBR4, UCP2, UGT1A1, UGT1A10, UGT1A6, UGT1A9, UGT2A1, UGT2A3, UGT2B10, UGT2B15, UGT2B17, UGT2B28, UGT2B4, UGT2B7, ULK1, ULK2, ULK3, USP10, USP13, USP19, USP30, USP33, UVRAG, VAMP3, VAMP7, VAMP8, VCP, VDAC1, VDAC2, VDAC3, VEGFA, VIM, VMP1, VPS13A, VPS13C, VPS16, VPS18, VPS25, VPS28, VPS33A, VPS33B, VPS36, VPS37A, VPS37B, VPS37C, VPS37D, VPS39, VPS41, VPS45, VPS51, VTI1A, VTI1B, WAC, WASHC1, WDFY3, WDFY4, WDR24, WDR3, WDR45, WDR45B, WDR5, WDR5B, WDR6, WIPI1, WIPI2, XBP1, XPO1, YES1, YME1L1, YWHAQ, ZBTB24, ZC3H12A, ZFYVE1, ZKSCAN3

Column: Supplementary_Data3.xlsx-Sheet1-Unnamed_1
Genes (11): ACTB, ADIPOQ, CXCL12, CXCR4, FN1, FOS, HMOX1, IL6, LEP, NOS3, SPP1
